Paper: PMC6456263
Gene lists read by software from the paper's tables and supplementary files (Rummagene). Names were converted to human gene symbols, whatever the organism studied; row order is not kept.

Column: nihms-911331.nxml--Genes
Caption: coverage region that overlapped with a clinical variant in the HGMD or Clinvar databases (**Table 2**)  Genes containing reduced coverage bases found in all ten centers or all eight ES centers that overlap with known disease-associated variants in ClinVar or HGMDACANARXB3GALT6CFC1COL5A1CR1CTF1EVCGALNT12HBA2HSD11B2IKBKGKCNQ1LRP5MNX1NAGLUOPN1LWOPN1MWOPN1MW2PKD1RPS17SEPN1SGCBSHOXSMN1SMN2STRCTNFRSF11A
Genes (28): ACAN, ARX, B3GALT6, CFC1, COL5A1, CR1, CTF1, EVC, GALNT12, HBA2, HSD11B2, IKBKG, KCNQ1, LRP5, MNX1, NAGLU, OPN1LW, OPN1MW, OPN1MW2, PKD1, RPS17, SELENON, SGCB, SHOX, SMN1, SMN2, STRC, TNFRSF11A
